Paper: PMC3788107
Gene lists read by software from the paper's tables and supplementary files (Rummagene). Names were converted to human gene symbols, whatever the organism studied; row order is not kept.

Column: pone.0076464.nxml--Recognized_by_Human_TLR
Caption: from InvivoGen and Sigma; details of the concentrations used are listed and summarized in **Table 1**  The applied TLR LigandsTLR1/2TLR2TLR3TLR4TLR5TLR6/2TLR7TLR8TLR9
Genes (7): TLR4 TLR7 TLR8 TLR2 TLR5 TLR3 TLR9
